Paper: PMC9297641 (part 55 of 92)
Source: Rummagene, which extracts columns of genes from supplementary tables. Genes are given as human symbols even where the study used another organism, and not in the table's order.

Column: 12920_2022_1306_MOESM3_ESM.xlsx-GO_gene_sets_used_in_the_GSEA-Unnamed_137
Caption: Additional file 3. GO and KEGG gene sets used in the GSEA
Genes (1010): RFXAP, IRF2, PTS, FKRP, MPZ, AKAP8L, EOMES, ARPC5L, SRF, RAF1, KIF5B, MAP3K9, OR12D2, PDE4D, KCTD17, GNAT2, PRMT7, CAD, PPP2R5B, PKD1, PDE4A, MTHFR, AP4E1, PELO, EFHC2, PTPRJ, CNKSR2, ALDH18A1, BIRC3, SMO, BMPR1A, STIM1, CACYBP, IL12RB1, PCSK5, ZC3H12A, KCNJ5, IPPK, KIF25, BCL11A, RANBP1, NFKB1, ZFP36, RAB3GAP1, RPS19, MAX, FBXO5, CDA, ASCL1, KCNN3, IL6ST, IFT80, LAMB3, GRK4, TIMP1, CD22, ANXA1, EIF2AK2, MYH9, NUP85, PGAM1, NTF3, BBC3, SRA1, FANCC, IER3, VEGFA, MAN2B1, CHRNA4, PTPN1, SEMA4A, CCL5, B3GALT6, PIGS, PTPN6, MCM3AP, MME, SLC4A5, KPNB1, FADD, AK3, RPS24, REV3L, OPRD1, GUCY2F, PAX4, SKP2, CLIC2, KIF1C, CUL7, RPL26, MRAS, HLA-B, GDI1, HSD17B4, HINT1, PICALM, RTTN, TERF1, HOXA9, WDFY3, PTPN2, MAPKAPK5, FSCN3, SPI1, SERPINE2, VCP, KCNK18, ERBB4, CLIC3, APIP, PORCN, SNAP25, PMS1, DGCR2, UGDH, LRRC32, RPGR, WRN, TRAF6, EDNRB, NDUFAF1, EIF2AK3, LTF, CYP17A1, WNT16, KCNB1, IL2RA, SOS1, RSL1D1, PURA, PIGY, LTBP4, PRKCZ, GMPS, MBD4, LIG4, SIAH1, TAF4, HLCS, MAFA, MAPKAP1, DYNC2LI1, SYTL2, DCPS, B3GAT3, TLE6, ANK1, ANAPC2, PSMB2, MDH2, S100A8, KLF4, FLAD1, TNF, PABPC1, TOE1, CXCL1, GABRA5, ENPP3, IL1RAPL1, SLC39A10, SSH1, CAV3, GLB1, PACS1, GPR171, CENPF, BFSP2, ATP7B, ISL1, ATXN3, KCNK3, MRPL42, HOXA5, PLOD3, P2RY12, KIAA0319, IRS2, RUNX2, PINK1, DDX3X, MYOCD, MUC1, ERCC2, H6PD, PSRC1, JUP, RORA, RAB11FIP4, HACE1, FOXK2, DLD, FZD3, ZDHHC16, PHGDH, HERC1, VEPH1, PALS1, LACRT, DALRD3, RHBDF1, HMGB1, ERCC4, VEGFB, NEFL, UBE3A, TRPV4, RAPGEF6, NPM1, NRGN, PIK3CG, AMMECR1, LYN, UBE2O, SLC25A24, PLA2G3, TRAF1, NETO2, P2RX4, CCBE1, NCK1, ATCAY, ABHD6, ORMDL3, SMAD3, BAZ1B, RPS3A, PPCS, CHST7, PIGG, IFIH1, NDUFB8, PSMD2, ATP2A2, PSMC3, DNAJA1, RPL3L, ARHGAP4, SACS, SCN5A, CNGB1, ACSBG2, RPL5, PRNP, PLEK2, ANGPT1, SERPINA4, ZSWIM6, NTNG2, SESN1, HOXB1, NUP188, RFWD3, ZBTB7B, MDM4, CXCR4, TBL1XR1, NTRK2, POLG, KLRC4, BCL2L1, DUSP21, OR5K4, TAT, BTD, PAQR8, SMAD5, RYR1, POLR2D, IFI16, SMARCB1, NAGLU, CAMK1, CD96, SDHC, AURKB, DET1, TLR9, VCAM1, ADAM15, SREBF1, EFNB1, VHL, MEF2C, PLA2G2A, LCK, GPR68, AEBP1, CD44, MEFV, SIDT2, RPS12, PRKCA, RBPJ, TP53BP2, PKLR, ZNF335, PKD2, PIK3C2B, GABRD, SCD, PAX8, NFKB2, AHSG, PPAT, SPP1, PAK1, CDKL3, HECW2, AXIN2, VGLL4, CCNE1, PQBP1, DYRK3, TEAD1, MORC2, MGAT5, OSGEP, FURIN, MMP14, GNL3L, EXOSC10, SLC27A1, CEL, HADHB, NEIL1, CLIC6, FOXH1, TTN, MYO1B, TRNT1, SERAC1, SLC9A9, SCNN1A, BBS12, PJA2, C12orf57, USP35, MRPL16, PABPN1, ERCC6, CTDP1, WBP2, INPP5D, RPS26, SEMA6D, GPI, PGLS, TNIP2, CLASP2, FLNB, PLCD1, RAB23, CKAP5, NFYC, FOXP3, TAF6, FH, ITPKB, TNNI2, SLC4A1, OPRL1, C17orf75, PCNA, CLEC9A, PDE3B, ATP1A3, TRIB3, MARVELD3, GHSR, DGAT2, TFR2, C5, FUCA1, TBC1D23, CLDN11, CD3E, RELA, CD74, NOS1, POMT1, SRD5A2, NACA, MYO1F, TGFBR3, IDH2, SEMA6A, TBC1D7, FEZ1, CBLB, CHMP5, TIMM9, PSMD7, IRF3, ACO2, XBP1, TNFRSF4, PSMB10, TGFA, HLA-DPA1, HSPA1A, GPD2, SLC1A7, PEX7, PRKCH, IL10, P2RY8, DARS2, CFLAR, NNMT, ACTG2, SMURF1, GTF2IRD1, CRADD, ZNF365, GNAI1, MAD2L2, SYNGR1, TBX20, GBX2, DHDDS, IGFBP5, WFS1, HSF1, TAF2, VDAC1, HSPA1L, RIT1, C5AR1, HDAC4, RPA1, SASH1, DNAJA4, ACTB, MERTK, CHD7, WNT1, PTEN, PSMA5, FLNA, TNFSF8, PF4, HSD17B3, HNF4A, MARS2, PEX5, RHBDD1, MTMR4, TGFB1, SOD1, CDC25C, WNT7A, PTK6, CYP11B2, AP3M1, RAC2, COASY, ALG13, ELN, TMCO1, RGPD2, EDN1, GRB2, NFE2L1, PIP, NR1D1, SLCO2A1, KIF1B, KCNH2, ARHGDIA, WNT11, IL7, SNN, OPA1, LAMA3, TP53, ETFDH, CD19, CA4, ATP6V1B2, KCNMA1, CHEK2, NELL1, PAFAH1B1, ITCH, HMGB2, PEF1, SAV1, ACAA1, PPP1CB, MYH7, MAPK1, ACP6, TWIST1, PARVB, MYCN, PCYT2, ABCC10, LETM1, GPX1, GAB1, USP28, PSMC6, GAS7, SLC29A2, RASGRF1, MAP1B, POLR3A, TSPAN7, NUDT2, STAT3, SPTLC2, RHOG, BACH2, TIAM1, NANS, HEG1, NPHP1, THBS3, CLN3, SLC13A2, PSMD13, ULK2, SYT7, OR5AU1, CLDN14, TOX, SERPINF1, PDGFA, DUSP22, PBK, GATA3, RAPSN, WNT2B, WWOX, RSAD2, APP, SUMO1, FOXF1, CASP2, SQSTM1, LAMP1, AGRN, SPARCL1, LMNB1, PDE8B, ASCL2, MSH6, PIGV, LTBP3, AGTR2, SET, NIPBL, WNT10A, TLR8, TOPORS, ACTG1, FZD9, OR13C9, FGD4, WAC, TCOF1, ATP8A2, CAPN3, PTPRF, PRKD2, BTG2, ATRX, ADA, PHF21A, LIPE, PEX14, PFN2, LIF, SCEL, GTPBP2, PCCB, LRFN4, CDC42, ALKBH5, EP300, SMARCE1, PRKAG2, PPP1R2, TMEM100, IKBKG, OR2A5, FZD6, HMGCS2, GNB3, TGFBR2, PHYH, RBL2, LDLR, RERE, SPINK5, TNNI3, GNPTAB, ELP3, GUSB, PERP, PRKCD, CD34, PIM3, PIK3CB, CCL4, GOLPH3L, RNASET2, EED, COL7A1, BCL10, CHD8, STXBP1, DNMT3B, PSMC5, PRKDC, ADAM17, UBE2V2, FOSL1, SEMA3B, MSRA, TNFSF18, RPS28, USP9X, POMP, SMAD4, HTRA1, THTPA, ZNF408, COLEC11, PRDM8, ZDHHC17, LRRK1, CTLA4, PARD3, AKR1C3, CDH20, TPM2, HOXB9, TGFB3, ARL1, SPRY4, PARS2, EMG1, SFPQ, LMNA, BCL6, SFRP1, P2RX3, STK11, WDR1, TST, LIMS2, CACNG4, UPP1, CTDSPL2, TMIE, PTP4A1, CPLX4, EIF2B5, NID1, STK33, DNAJC10, ASNS, SEMG1, ATM, MICB, PNPT1, CBS, HSPA1B, MYL2, LRPPRC, RNF40, PSMD9, VAMP8, HES6, AMACR, DNAJC13, FRMPD4, IFT172, BICD1, SLC6A8, PPARG, HPS4, CDKN1B, PEX11B, PPP1R9B, PSMD12, DCTN1, RPS27, TNNT3, SLC9A7, MYBPC3, ARRB2, IGLL1, ACTL6B, TRIM5, CHN1, MFNG, SLC8A2, GRN, PHC3, MAS1, SELE, RXRA, TLR4, TRMU, SPIRE2, KEAP1, SORL1, IL12A, ATP6V1E1, PPP1CC, DLST, TGFBR1, CD81, BBS2, RTN4IP1, LIME1, CCR1, PSEN1, SLC25A16, SMARCC2, SIPA1L2, GNB1, OSTM1, FMO1, GOLGA7, STK3, PFKFB3, EHD4, TFDP1, OR5T3, COL13A1, C17orf58, SURF1, ZDHHC7, ARX, NRG1, SUPT6H, P4HB, HOXD9, TIMM22, CBX2, MYC, GMFB, RAI1, SMCHD1, HRH1, ARSB, NUP133, MED25, RPS18, NFE2L2, TIFAB, TBK1, NR1H4, TMEM43, B2M, GAS1, HORMAD1, ICAM1, CANT1, BBS4, KIT, ANXA4, NEUROD2, LPGAT1, GZMB, FBXW5, SGPL1, NCBP1, NUPR1, MAP3K7, TERT, TCIRG1, IFNA21, NOX4, GRIK2, MST1, SLC25A4, PRDM14, LYAR, PCBP1, SEMA3A, TBCC, HSPA8, TMPO, COG1, MITF, GABRG2, RNF135, CAPZB, PKHD1, IL4R, CAPZA1, AIFM1, KISS1, PLCB3, BICD2, CXCL16, GSPT1, HLA-DRB1, BANF1, KRTAP4-3, STAR, LNPEP, RAB11FIP3, PPP3CA, PSMA4, LGALS3BP, NPR2, SOCS2, MRPL36, RDH11, ANGPTL6, CD79B, ITGA4, GSK3B, KCTD1, MDFI, CSF1R, CCNB1, MAPK11, MSR1, ADIPOQ, SMPD1, UCP1, KIF27, PIGL, NSD1, ABCC6, DPAGT1, BAD, CBLL1, GOLGA2, ATAD1, STX1A, PEX13, SRY, SHANK3, SIX3, PHPT1, ARL3, UGP2, CD274, INSIG1, PTGFRN, SGCG, GLI3, CTBP1, STATH, TNFSF12, STEEP1, MEIS2, PTPRM, CACNG8, RAD51C, MTX2, SYT8, ATP6V0A2, PLA2G2E, CCNK, PRKAB1, ARL8B, NUP107, EHMT1, PSEN2, GNRH1, MMAA, MFN2, GPC3, FBXO2, CCL19, SYT12, TRAIP, TLR2, CACNA1H, ZBTB20, FBXO43, XPC, TM9SF4, ITGB1BP1, ISG20L2, OR4K13, FTO, PDE4B, MRPL32, TYROBP, CIDEB, COL4A1, ARID1A, TRPC7, XRCC5, TSC1, NCOR1, ANKRD13C, PIK3R1, SSH2, PDCD4, PDE6D, JAK3, SLC4A8, RFXANK, MPPE1, CACNA2D2, APOC4, PPP2R1A, MT1H, SULT2B1, NTRK1, MYLK2, ANG, ZNF41, PLAG1, KCNJ2, GLRX, SMOX, CD207, SPTAN1, GABRA6, ODF2, GUF1, NARF, RRAS, SPATA22, EPS8L1, KIF5A, CCNH, CD80, ITGB8, GLRX5, PTAFR, PPP1R9A, CP, HCK, TFPT, BIN1, RPS27A, LEFTY2, SLC30A10, STUB1, PIGO, PSMB3, ATP7A, OBSL1, RPL9, BST1, PTBP2, MCOLN1, CNNM4, MDH1, BTRC, CDK5RAP3, PCSK4, PTN, MYOZ1, GSK3A, COMT, ATP6V1C1, PTPRC, USH2A, PYCR1, PLOD1, SDHB, DOCK8, SCP2, NOLC1, MRPS14, NONO, PBX1, TRAF2, SLC6A2, SMARCD1, RTN4, CLEC7A, SERPINH1, PELI1, ERRFI1, HMGA2, NNAT, CDKN2C, ACTN4, RAB5A, FBXO31, FOXP1, RFK, HYAL2, MAP3K3, FCGR3A, KCNA1, CLEC4A, RPS6KA3, FBXW11, VAPA, FBXW7, ANTXR1, SLC9A1, ANKRD39, RAC1, CAMK2B, SLC8A1, USP8, CXCR3, KRAS, TSR1, GATA1, TF, PTPRZ1

Column: 12920_2022_1306_MOESM3_ESM.xlsx-GO_gene_sets_used_in_the_GSEA-Unnamed_138
Caption: Additional file 3. GO and KEGG gene sets used in the GSEA
Genes (1011): NCAM1, RPS19, P2RX7, COX8C, EXOSC5, PDCD4, PTEN, DNAJB12, TMPRSS4, SRY, MT1X, NLN, UCP2, PLK4, GNAI1, PDGFB, PRKCE, SNX10, TRIM67, PIK3CA, WNT10A, POMC, FGFRL1, TRPM4, FOXH1, LRP5, POLR3A, WDFY3, SYT12, HLA-DQB1, ATP6V0B, GNB1, TIA1, PPM1A, PSMC4, OPCML, GPR18, WDR19, MCCC2, WFS1, TAF4B, RPS28, XPA, VASP, P2RY1, CIDEB, PLAG1, SLC8A1, ARHGAP22, GRB10, TRIM33, SDHB, ALG13, P2RX5, UBE2A, PLEKHA3, MYB, ARF1, VPS13C, RPUSD3, PIN1, TOPORS, CACNG8, USP46, FBXL19, BTK, ATP7B, ST3GAL3, UBB, CACNG6, HDAC4, PJA1, MYO1A, PFKFB4, ZAP70, BCKDHB, PPP4R1, SLC16A2, PGAM2, RPS15, NOG, HEXB, STK4, CDK5RAP2, RAB3A, MAML1, PPP2CA, IL10, BMPR1A, PGM2L1, NOL3, GTF2F1, BAP1, DCTN1, TNFSF10, SERPINH1, KIF1B, FBXW7, HSP90AA1, HHIP, ENPP2, IRF7, SSH3, AMACR, SDHD, TREX1, GATM, KPTN, PCCB, POLR2F, RPS27A, RPS20, CRB1, COL11A1, BST2, FASTKD2, LRP1, RGR, GNAI2, CEP290, ITK, LAMA2, SAMD9, LEPR, SEMA3B, PSMC1, PNPLA8, BLM, TTR, CAMK2D, ARHGAP1, TBX21, IFT54, DAG1, PIGY, ACTN2, PSEN1, VDR, FGF3, TBC1D24, HSPA8, PLP1, DICER1, JAM3, PLAA, BRCA1, ACOX2, ARX, PLA2G6, PPIB, GHSR, TEAD4, LGALS3, PTPRO, WNT3, NPHS2, AIM2, ACVR2A, PSMA6, LRRC32, RAB33B, SLC35A2, EDA, ANXA1, CCND3, GPR143, COL1A2, SRGN, MTDH, ZSWIM4, PYGO2, RNF121, EIF2AK3, RARA, USP8, JPH3, RTN4, ZRANB3, USP2, PPP2R2A, PKMYT1, EXOSC9, LYST, RAB27A, PKD2, BLOC1S1, HMGCS1, HMGCL, EDAR, MAP3K1, PCBP4, FANCF, ANAPC1, FANCG, CAV1, SPIB, TBCD, MAP4K2, ARV1, NUDT2, ATRX, PTPRC, WNT10B, DBNL, PSMD10, MEN1, PGD, RELA, GALNT2, NONO, KPNA2, ACACB, ACTL6B, PLAU, USP7, FLNB, MESP2, MAP1A, CCL16, LACRT, SORL1, STARD3NL, KIF22, BBS12, CYBB, GNAT1, CKAP2, FBXL4, SLC9A1, AATF, PTK2, RAB11B, KIF14, IL1B, DLST, KCNJ2, CDT1, MID2, KCNMA1, REPS1, EED, COP1, CERK, CDCA7, PKHD1, SLC7A5, FIGNL1, CDK5R1, ALDH1A2, F11R, MGAT2, PSMD3, CCNH, PIGM, HLA-B, PRKCI, BAD, CCL5, ACTN1, NDFIP1, TRAF6, GRK4, VCP, MRPS25, KLF13, PCTP, AIP, CANT1, KIF24, LAMC1, FIP1L1, IL4, SAMD9L, SLC6A4, SNX22, STXBP6, GDI1, SHQ1, TMEM126B, CYP4F11, DGKD, ANXA2, HRH2, HMGA2, FLII, CFLAR, SLC9A7, CBFB, MMP1, AGPS, ZDHHC12, ACVR1, FLCN, TIMELESS, CORO1B, WIPI2, BCL2L2, TAF4, DDX3X, PBX1, ULK1, LRFN3, LIF, SERPINB7, LEP, TCF4, ANK1, PLK1, COL1A1, ARHGEF18, ING5, PGLYRP1, WNT1, DYM, QRSL1, TLK2, AK5, NLRP3, ARHGEF2, PSMB3, KRT6A, GABRB3, TP53, FKRP, GCH1, TPR, KEAP1, NUMA1, PHB1, KIDINS220, CEP70, RAB20, EXO1, CXCL9, BCL2L12, MFN2, WNT7A, NPY2R, ERLIN2, PPIA, OR10H3, PIK3C2A, HOXB2, CD36, PSMC6, FOS, USP37, IFNA4, ME1, PLCG1, NAGA, APP, BAG1, GHRL, NKX2-8, TIMP2, PRDM8, HESX1, NAP1L5, NFKBIA, CLCN4, MTAP, CBS, KDR, TRPV5, LAX1, SEMA7A, CLIP1, CPEB4, PPP1R2, RANBP1, CYP27B1, THBS4, PRF1, KEL, MIA3, RPS10, TBL1XR1, CAPZA2, CDC42, OR5M9, ALS2, B3GNT4, PQBP1, NCOA1, GUCY2D, HLA-DPB1, CNOT6, ALG12, HSPG2, GOLGA4, TNNT1, IVD, STXBP1, ALAS2, FBXW11, BICD1, RB1, PARN, MX1, STAG1, SMAD7, DNAJB1, HSD17B4, BRD7, MAPT, SPIRE2, AKT3, CALM1, CHMP5, IL27RA, ARHGAP18, RUNX1, DCC, GZMK, ARHGEF3, PELP1, TGFB3, YTHDF2, GLB1, FRMPD4, PABPN1, TRIM14, ERCC3, CDK8, PRCP, SYNE1, KCNJ8, NFIA, SMPD2, SLC9A3, GMDS, COG1, ERCC4, SPOP, TNFRSF14, UBE2D3, HIPK2, WNT9A, VPS33A, NMNAT1, HTRA2, SFTPD, BMP1, IL7, MTFMT, ZFP36L1, IMPDH1, SLC35A3, MBD5, HOXB1, LOXL3, BBS4, SFRP1, PEX3, ACE2, KRT3, TMEM38B, LAT, EHD3, FANCL, POLR2D, KCNK16, DDIT4, CRNN, TNNT2, NCK2, STAMBPL1, LYN, BIN1, TOMM20, METTL5, OR7G2, DGCR2, NAT8, NPM1, GALNS, RPS5, RORC, ARF6, TRIM46, JAG2, KIF15, SUPV3L1, PSRC1, NEB, OPA1, POLR1A, SIN3A, ERRFI1, MKKS, FANCC, ATP1B2, FGA, AP4S1, HMGB2, MAP2K1, LHPP, YTHDC1, TIAM1, WDR26, RAD21, MID1, PSMA5, LAPTM4B, TRMU, HMBS, GATA4, MAS1, FOXE1, RPS29, TAS2R39, DCTN4, SH3PXD2B, PRNP, SLIT2, GTF2E2, MEA1, VIM, PRKAR1A, PRPF8, PTN, LANCL2, TAF6, SERPINB5, OCRL, SYTL4, CD2AP, SMARCB1, HSPA1L, PEPD, PTBP1, GRN, MSN, TAF9, GPR35, VEGFB, SLC28A1, PTPRM, CACNA2D2, EPGN, TSEN2, IDS, ELN, NPC1, KREMEN1, BMP2, RNASET2, RAB8A, HBA1, GSTP1, APC, OR11G2, GRK5, ATF4, ADIPOR1, TRIP13, PLAGL2, DCPS, SLC12A6, JAK1, FTSJ1, BTG2, PUS3, DVL1, GTSE1, MIS12, DMRTA2, ARID1A, FNBP1L, TGFBR1, AP4B1, FUCA2, ATP6V1E1, LETM1, PINK1, PEX10, NHERF4, LBP, PPP2R3C, SRC, GGPS1, UQCRC2, MYBPH, NF1, ANXA11, ACTG1, RAB8B, MAT2A, PRKCG, CACNA1H, PAK2, SLC25A24, MAP7, A4GALT, MKRN3, RNF6, TNFRSF1B, GNE, RALA, DOCK8, HMOX1, KATNB1, TREM2, TMEM63C, GEMIN4, CACNA1B, SYCP3, PPP3CA, IFT57, TBC1D3, ITGA5, ECHS1, MAN1B1, CDKN1B, PTPN1, PTPRG, SLC45A2, IL6, RIN2, C9orf72, MINPP1, INPPL1, RAPGEF6, PREPL, RREB1, GNAS, B4GALT7, CDK5R2, CNOT7, TNF, STEEP1, TACR3, NBN, HSD11B2, RIPK1, CAV3, SND1, HCCS, PTPN23, RERE, SOX6, CRIPT, ARL2, TMEM79, PSMD8, CDKN2B, BRPF1, LTF, GSTM2, TFAP2A, KRAS, PRKAB2, TUBGCP6, OR51T1, MS4A4A, ARID2, DLL1, AP2M1, TSC2, HP, NFE2L2, PDE6A, CLEC12B, SLC29A3, SHANK3, MAP3K7, NEIL1, PDZK1, MAPK10, DNAJC13, NPHP1, RPL23, MBD2, FOSL1, GREM1, AKT1, WIPI1, MCM3AP, HNF4A, AQP1, EXT1, RPS7, MTA2, TPRKB, DNAJC3, TRMT1, TWIST1, HSPA4, TGFBR2, AUH, RPA4, RHOT1, GMFB, APOA1, RFC1, SFRP2, ITGA3, GBA1, MTBP, PHF7, MIER1, SH3BP2, HYAL3, UGDH, DPM2, KRTAP3-3, ZP3, CEACAM1, CTBP1, IL12RB1, PSME1, STK3, ERCC2, CCDC66, HOXC4, IFNG, RPS13, LEF1, BFAR, JPH2, STAT3, HDAC8, NUDT18, MEFV, CD40LG, SYK, TRAF2, POLG, KLF4, ZFP36L2, MYO1G, GSN, CHORDC1, PIK3C3, FH, TYROBP, MAP3K11, SEC24D, ARF5, ZC3H12A, LDLR, ASGR1, MAPK1, TGFA, SLC34A3, SYT7, PLEKHA1, MAPKAPK5, HPGD, LMNA, SMO, KLHL15, XBP1, CSPP1, TIMM8A, VAMP4, PML, CD79A, MCCC1, ST8SIA4, HPRT1, LIMK1, MNAT1, SLC9A2, OPRM1, KLHL25, SELL, BRAF, CASP8AP2, TGM1, PROKR2, OBSL1, WAC, KCNK10, ARL8B, SUMO1, PCDH12, AGPAT2, PTPN11, NOS1, TPM2, SERTAD2, RPL5, IL15, AMMECR1, GTF2H5, MS4A6A, HAVCR2, RPL10, NFYA, RYR1, CCR2, BET1L, SLC38A1, EHD4, TBC1D5, PRDM9, GJB3, UBE2T, DAZAP1, SHC1, MMP14, NTRK3, TMED5, RNF135, HACE1, OR11A1, BRD3, PARS2, ACAT1, DNAJB13, YBX1, ANXA8L1, FANCD2, PPP1R3A, THBS1, HMGB1, FANCB, SPTB, PSAP, IRF3, TBXA2R, TTN, NR1D1, SMARCD1, LRIG2, FMO2, SP100, CACNA2D4, ZYX, JUN, MAD2L2, NLGN2, MRPL11, NGLY1, DYNC1LI1, SLC35D1, GALT, CLDN1, MMAB, TNPO2, WAS, TRIM32, SMAD4, VEGFA, CTCF, PFKM, BAX, CDH1, MRPL13, TSEN34, XAB2, TOR1A, MFHAS1, CCT5, TAPBP, HARS2, ZMPSTE24, NTF3, SLC25A3, TFDP2, YY1, MMP9, CLPB, SRI, AZU1, BMP7, MTMR12, EXOC7, BBC3, LGR5, ZNF41, RAE1, FGF19, LAMA1, PAPSS2, TPI1, TSPO, PRKCH, MRPL34, TCIRG1, PPP1CA, BCL10, MCPH1, ASNS, HPS4, TUBB2A, XYLT1, CREBBP, PRKCD, ATG5, NDRG4, ATP8A2, MYLK2, AEBP1, METRN, AGTR2, GPRASP3, CCND1, GNS, NOTCH1, BMX, SMPD1, KCNA3, GP1BA, SPRED3, TNKS, LTBP4, FAM20C, PREX1, MTX2, HFM1, CACNA1E, SDHC, ZMYND8, KLRC4, ASB3, RAB3GAP1, ARRB2, GDPD1, GNMT, TMEM87B, HEPACAM, HLA-DRB3, N4BP2, PEX7, BCL6, NCOA5, IDH3A, OXTR, KCNIP3, SLC2A4, HSPA5, RHOA, NCK1, OGT, SLC10A7, PODXL, EBP, CCRL2, DMPK, MAGEA3, NRCAM, PORCN, OR11H12, TMEM97, RPL18, PDHX, NEDD4, MAP2, CUL4B, NTNG2, SLC3A2, PCBP2, PIGN, MFAP5, DDX11, NHERF2, AHDC1, MYL2, STX1A, CD74, PRKACA, LIPA, HCFC1, THOC2, XPR1, TTC7A, AP3B2, PRELID1, RPL13, RAD50, EHMT1, SEMA6D, SLC39A13, TLR7, NSDHL, TLR9, NFKBIL1, SLC4A1, WRN, FSCN3, PTGER2, AIFM1, RAI1, PEX16, PIGT, RIT1, RPS27, NIPBL, PAK1, B3GAT3, FCHSD2, PTGDS, ERCC8, ACP5, ANGPT1, MAP2K5, S100A9, NUP54, GRB2, RLN2, LAS1L, HHEX, GSK3B, MTHFR, DKK1, LAMB2, GNA11, MYOT

Column: 12920_2022_1306_MOESM3_ESM.xlsx-GO_gene_sets_used_in_the_GSEA-Unnamed_139
Caption: Additional file 3. GO and KEGG gene sets used in the GSEA
Genes (985): RAB11B, CDC20, CXCL16, GPT, IRF5, ATP1A3, OR11H4, TSPYL5, GDF5, SMAP1, PTEN, ARFIP1, SLC2A4, STK4, GLI1, IL4R, NUCKS1, FFAR1, GRB2, SMAD7, SMURF1, PPOX, RTN4, NOG, TEC, DKC1, TTC17, ZMPSTE24, XPNPEP3, SLC4A11, SARS2, WAS, DHH, SIRPG, SEC24D, PTPN12, GUCA1B, LRPPRC, KCNK3, LRP12, WDR81, XRCC6, AURKAIP1, OPA3, ATP6V0B, GNPTAB, KPNA3, PDCD4, ANPEP, VPS13D, CHN1, ABCC9, CNOT7, PBK, EXT1, NPTN, COL2A1, CENPF, SERPINB6, TAOK2, MLLT10, B3GALT6, RECK, DPH3, CAMK2D, ATP7B, LDLR, PIGT, SLC30A10, SHANK3, CDC42, LYZ, NDUFS3, UMOD, SOX8, CUL7, FOXC1, HLA-DPB1, EHD2, ENY2, GTF2H4, TNNT2, PRDM5, MRPL18, PPP1R3D, MED12, MAD1L1, POR, B3GAT3, INPPL1, AQP10, PPEF1, LMNA, PSMF1, MBTPS1, F11R, AEBP1, DGCR6, VAMP3, PIK3R1, SLC1A4, BAG3, EHMT1, HMGCS2, GTF2IRD1, HMGB1, NOTCH2, SLC9A3, MMRN2, P2RX3, TREX1, ST6GAL1, STAT3, VPS33B, PDLIM3, TCF4, SMURF2, VPS13C, KCNIP2, TPM3, LRP6, TBL1XR1, RPL10, ATP6V1E1, FLI1, PEX14, ZNF236, PPARA, NRAS, NME2, ZCCHC8, BMX, PDE7B, SRY, HOXC10, CD96, SLC16A12, PRKACB, HMGB2, RAD21, DDR1, GSS, KCNJ5, HOXB4, ARF6, SEMA4G, HAP1, NFYB, OXTR, PTPRH, USP27X, NRCAM, JUN, COG4, NAT10, BARD1, GBE1, ZFYVE26, MCOLN1, MYH3, RPL24, PPP1R3A, AIFM1, COX8C, APC, GNAI3, MYADM, SLC12A8, SECISBP2, NF1, SUPT3H, PDGFC, NPM1, MYO1F, ANTXR1, GATA1, SLC24A1, CLCN4, SEMA3E, LGALS9, PRPS1, CYP26C1, WDR48, SREBF1, PARL, PAK2, TNFRSF13B, ATP7A, TNFSF18, CENPM, TKT, YOD1, MRPL46, ATR, HESX1, YEATS4, FTSJ1, NCOR1, ATG9B, KIF7, ELOVL3, WDR19, GSTP1, CBL, CAPN3, OR4M1, TLX3, CCNA2, TRAF3, TRPC5, PTPN23, SLC38A2, KCNA6, SELP, GALNT14, MRPL14, NDUFS1, SFRP2, MPL, ST3GAL5, SYT12, ZDHHC9, ANGPT2, IL27RA, PHYH, HECTD1, ANK1, MYOCD, ZFP36, WNT5B, TMED7, RIOK1, GPR15LG, LRBA, NDUFB8, SCN5A, HLA-B, LRRC8D, LRP1, PIWIL1, CD4, PPP1R14A, PARD3, SPC25, STT3A, ATP6V1G2, SPTBN1, HSPB1, PIK3C2A, PKP1, B2M, SLC6A9, MSX2, SLC39A13, ELP4, KCNJ9, KIF5A, HSPA8, P2RX7, DONSON, NDUFA9, CWF19L1, S100A12, FMO4, TRIM11, TGFB3, TICAM1, MXI1, PLXND1, HRAS, PPP2R3C, FGF3, PRPF31, MRPL9, PLCG2, ARHGAP21, CPT2, IL7, TFAM, SERPING1, PHGDH, SEMA6A, TPRKB, RERE, SMAD4, RPS7, ZFR, VIL1, B4GALT6, PSMC2, C1GALT1, PHOX2B, ATP8A2, CACNA2D2, MRPL32, PTN, DDX19A, PPP1CA, SYT17, DLAT, VPS53, NDEL1, SNRPN, DNAI1, EBF3, KRAS, AAAS, RGN, DLL1, EXOSC10, FARS2, COL7A1, PLGLB2, HMGA2, FANCA, JAM2, KIF11, RFC2, PRKRA, BAZ1B, MED25, CLDN5, CD2AP, WNT11, RET, SNAP29, OSM, SQSTM1, PTGER4, TNKS, SLC24A3, TSPY2, PINX1, MT2A, ZNF148, SUPT6H, ATP6V1B2, NCOA4, ZBTB7B, MYH9, PDGFRB, GRIA2, PQBP1, JARID2, CENPH, HSPA5, PTPN2, CD34, GNS, AXL, CRELD1, NUP54, TNF, COX7B, TGFBR2, ERLIN2, TAS2R43, GP6, GSTM2, CCL19, GJB3, WDR73, BTK, WDR35, HLA-DRB1, MMP14, RNF168, KISS1R, CTSC, SMARCD1, PIAS2, STMN1, KRT16, SLC25A1, GFI1, MAPT, FH, CLSTN2, PLXNA1, MATR3, TNFAIP3, DNAJB13, TXNRD2, MAPK3, IL21, REEP1, CAMK2B, GDNF, PPP1CB, NXT2, BCL2L14, PRKAG2, BCKDHB, SLC8A1, ZDHHC2, PRDM10, TP53, NAP1L1, NR1H4, PCCB, PTPRS, ZBTB16, PRKCI, ALDH18A1, ALG12, USP37, PPP6C, IFT52, SNCA, STAT1, YY1, BAX, KCNB1, TSC1, ANK3, GZMB, TRPM4, KLK2, RTN4IP1, LFNG, MAP2K1, RPL10A, HIVEP3, FLCN, BDKRB2, IFNA7, PSEN1, SYK, ITGA2, KPNB1, ATP1B2, UCP3, SDHB, TRIM46, TFAP2A, NUP62, PDGFRA, ESR1, C4A, FGF18, FGF19, MAGEA3, FRG1, TGIF1, TRIM2, ADAM17, ITSN2, AMMECR1, UBE2T, LAPTM5, NCF1, COQ2, ZC3HAV1, MTBP, EFNB1, OPRD1, UCP2, RAB27B, IMPDH2, L1CAM, ST3GAL2, FOXP1, TRAPPC3, SMAD5, ALG8, HNF4A, TAF1, TNFSF9, TWSG1, BMPR1A, PSMB4, ZP3, AURKA, ROCK2, GRIK5, USP9X, COL1A1, INS, ACVR1, MID1IP1, RIPK2, PDZK1, BMP6, THRA, FCGR2A, ACAT2, LCK, SLC4A1, ATM, BRCA2, PEX5, CAPZB, TNFSF14, CNKSR2, SPIRE2, BMP7, RGS2, BMP2, UBE2D1, OSBP, CLIP2, ARF4, PFN1, DDX21, MOV10, ITPA, NLE1, DYNLL1, OR5M10, ERBB3, CACNG8, CEP72, ADIPOQ, IL15, ERRFI1, PCDH19, AGGF1, MAPKAPK5, MX2, IDUA, TUBB6, LIG4, NOTCH1, PKD1, DENND1C, MYCN, ACHE, POLD1, PFN4, PEX16, ACACB, MYO1G, GMPR, CLTC, POMGNT1, DMAP1, IL6ST, ARMC5, SH3TC2, NEK1, MECP2, NUP153, ACSBG2, POLR2G, C4BPA, SFPQ, SEMA5A, NUAK1, DNAJC5, SDHC, PIGA, CASK, MYOC, MTMR4, MFNG, KLHL22, TNIK, UBE3A, SEMA6D, RPS29, PRNP, POLG2, MESP2, PEF1, PSMD12, NONO, GAP43, SDC1, PIGK, BUB3, PPARG, MIB1, AFF4, HOXA2, STXBP1, VPS13A, PCDHGB4, RAPGEF1, CD320, SLC38A1, RAB33B, OR7G3, BNIP3, TAF6, MMP1, ZZZ3, MAN1A1, TTC12, SDHA, HGF, RHOT1, CMTM6, PIK3CA, IL1RN, RUNX2, PHLDA2, OTUB2, WNT3, ASGR2, PFKL, PPP2R1A, AMACR, MFN2, TGM3, TRAPPC6B, GIT1, FBXW8, APRT, NYX, IL16, ZBP1, ERCC2, PINK1, NDUFA10, SRF, FLNA, TAT, POLR2A, MAPK8IP3, RARG, THAP9, ACE2, AGTR2, VANGL1, RAB5A, BFAR, ZBTB20, PRKAA1, PIGL, SSR4, FXN, ERCC6, GNAI2, KIF27, HAT1, SLC35A2, MLH1, ATP8B4, PPP3CB, RAE1, CD79A, PAK3, IKBKG, TAF7, SDCBP, DPAGT1, SLC26A6, TCF3, SDCCAG8, BRMS1L, TGFB1, APP, TERT, GSTO1, TBCE, LSS, RRAS, SOD1, CRB3, USP7, TIMP4, RPS24, PPP3CA, NEUROG1, SMOC1, PSMD1, ARHGEF18, FAM89B, ELN, FREM2, WASL, PSMD9, PGD, RNF25, IFT81, PIGH, IRF4, SYMPK, TREM2, FOXH1, MECR, TRIB3, SPTBN4, FOXRED1, ABHD5, ARL3, ERCC3, SBDS, KCNN4, RPS27, CAV2, BAD, EEF1A2, ANXA1, OPRM1, HLA-DRA, PSMD7, TRNT1, MACF1, RPS14, ITPKB, GRK6, ESPN, GSTA2, PDPK1, KCNAB1, FAS, SLC7A7, CACNB3, GPR35, PRKAR1A, TAF11, ASAH1, TDP1, MAX, SLC35B4, IVD, SYP, MLH3, TRIP11, USP36, FBXO44, MST1, ZW10, IFT80, NMNAT1, DYRK1A, B4GALT7, PTPN11, RPL6, RUNX1, BCHE, SIRT7, CYP2W1, TLR8, CDH1, LIF, RPL11, GRIK2, SLC2A1, CRB2, HSP90AA1, CDKL5, SPHK1, NUCLEOLIN, SGTA, APOA1, SEMG1, LGALS1, RNF138, SEMA4A, PRKCD, MAP1B, XRCC3, BCL9L, ACTL6B, CLCN5, TAF4B, KISS1, GALNT8, RIMS2, PRKCA, NHERF1, DIXDC1, RAB4A, GCDH, STX8, RXRA, ZC3H11A, MUC1, SLC13A3, STARD7, TRIM39, FBXW11, FFAR3, CST7, CD200, OBSL1, HAVCR2, ANXA6, CUL4B, PKD1L3, NUSAP1, PLOD1, LGALS3, MAP2, BMAL1, TRH, HLA-DRB4, STK11, GABRD, DBR1, MKRN3, CYP4V2, ARID5B, SLC44A4, SRC, JUP, FASLG, SCN9A, GRN, DCX, IFNW1, ITGA7, APEX1, MAF, REPS1, ARX, GDI1, GZMM, HMGN3, MTMR14, SMC3, RPS3, FANCC, SCARB1, PEX10, SLC29A2, TRMU, LIMA1, TNFRSF1B, RAP2A, CPT1A, RNH1, EXTL3, CHTF18, CCR6, CCBE1, STAR, OR10H3, MYO1C, IL12A, PENK, VPS4A, OPA1, CAT, NSF, MTAP, NPAS2, ATP6V0A2, BRAF, TRIP4, SLC6A8, RNF139, LAMB2, PIGS, IL1R1, CASP8, PSMD11, VRK3, HOXB2, DGCR2, TNFSF4, LEP, TCIRG1, TMEM127, GLUD1, PSME2, KDELR2, ASCL1, TMEM38B, CD84, PEX7, PSMA6, ST3GAL1, POLB, PSMC5, RND2, UBE2D3, TGFBR3, ADA, BCL3, CD36, SLC2A9, STAT6, NUMA1, MTHFD1, PAFAH1B1, CDK6, HSD17B4, RPL23, NPHP1, PAPSS1, TNFRSF17, TWIST2, CA2, GPX1, ACTN1, SNX3, BCR, VCP, BRCA1, SLC12A2, TTR, COL6A2, CRLF1, SLC25A4, HKDC1, GPR68, MTX2, TBX20, AMFR, CD40, FANCG, UBE2L3, TRAF2, HTR1A, RFXANK, TSC2, SORL1, CXCR4, HDAC6, GPR20, SLC26A2, PRKACA, RPS20, WFS1, JAK2, CHD7, SLC12A6, S100A4, GP1BB, IFT172, BCL2, ARG1, LMBRD1, MAP3K14, GEMIN8, HACE1, AP1S1, HMOX1, MAPK8IP1, YWHAE, NTRK1, EIF2AK4, BBS2, FBXL12, PIGV, CALR, NSD1, IFT140, PLAUR, ITPR1, TRIM41, MTA1, RAC1, HRH1, ATP1A1, ALKBH1, ASPH, SATB1, CTNNAL1, SOX18, XRCC4, VEGFA, DTNBP1, MGAT2, LRRTM4, HSPD1, CUL4A, PCSK7, HIP1R, AIP, OR2T2, ERCC4, FBXO4, RB1, PLXNB1, USP3, NLGN3, PSD, HLA-DPA1, WT1, SLC34A3, CIC, USP8, CAV1, KIAA0319, CASP3, KCNK6, CCND2, ZNRF3, CACNA1D, TEK, PSMA7

Column: 12920_2022_1306_MOESM3_ESM.xlsx-GO_gene_sets_used_in_the_GSEA-Unnamed_140
Caption: Additional file 3. GO and KEGG gene sets used in the GSEA
Genes (978): MLLT3, PPAT, VCP, GATAD2B, ERCC8, HTRA2, XRN1, PGM3, GLI3, SKI, MRPL17, VHL, BCL2, TGFBR3, MTNR1B, SYNJ2BP, CACNA1D, PCK2, BMPR1A, PDE2A, EED, RGS4, IKBKE, MYBPC3, CREBBP, SNX10, NOTCH2, ACACB, ABCF3, NPLOC4, LATS1, FLNA, HLA-B, PTPN11, NMI, SNAP29, STAG1, UBE2I, GRIA3, CD33, MCM2, MKNK1, CHMP4A, PSMC3, MADCAM1, DLD, ALX3, SHH, MYOM1, AP4S1, UCP1, RTTN, EP300, ZBTB16, EIF2S3, GABARAPL1, UBE2J1, PSMF1, PGAM2, RFPL1, BTK, GAA, STAR, ITGB4, RNF34, BLMH, SLC15A3, DRC2, AHI1, HEXB, LAMB3, NRAS, STIM2, SURF1, SNX19, SLC16A7, SMARCC2, MRPS26, CD22, SLC25A5, INPPL1, KLKB1, KCNQ2, RGS2, TMEM132A, SLC34A3, ATP6V0A1, RTN4, PSMD10, PDHA1, SCNN1B, PLCE1, RNF43, PTEN, HDAC11, NUDT2, FOXC2, CD40LG, PPP1R3D, PHF8, PROS1, HLA-DPA1, PTPN6, CHD7, LRIG1, RAB13, GPR35, KLRC2, PPP3CC, NUCB1, STX1A, KCNA1, KPNA4, SEMA4A, CREB1, EEF2K, ATP6V1E1, PRMT7, DCHS1, RAB23, MYO18A, RORA, CD3E, MTMR9, SRGN, COL11A2, SMARCA5, LETM1, TPM1, COG8, DIXDC1, CTCF, NDEL1, TRMT1, TMEM59, HOXB7, HMGA2, TRIM25, KIF21A, HMGA1, RASGRF1, BLVRA, STX17, GNAS, RYR1, COP1, SH3GL2, REEP6, BBS2, TAF1, VAMP2, ZCCHC3, TTBK2, SLC8A3, PDE6B, MAD2L2, EVC2, XRCC4, TNFAIP3, PAK1, SLC15A2, TRIB3, ARL13B, DHRS3, RAF1, PALM, PBX1, RAC2, RAD21, MCOLN1, STK10, PACS1, PPT2, ASPSCR1, RPL7, CNOT8, HMGB2, ENPP3, ALOX12, NDUFB8, CD36, PSMB1, CAMK4, CHST3, STEEP1, PDGFRB, SQSTM1, HPRT1, SRY, TRAPPC4, FRMPD4, PSMD2, KRAS, STAP2, RAB33B, TST, POLD1, CCL2, SUV39H1, SREBF2, HAO1, PPP1R11, RND2, HMGB3, TAF12, TCF4, NDST1, DEK, GSTM3, NUP214, TRPM2, OVGP1, SLC24A3, IRF5, TLR3, HESX1, ELOVL3, DMXL2, CAPN2, ZNF207, IDH1, TBL1XR1, PURA, FZD5, JAK3, GATA4, NDUFS1, SCN9A, DDC, APAF1, HOXD13, NRXN2, HTR2A, SMAD3, SIPA1L1, NDUFS7, VAV1, RAI1, SH2D1A, SCN3A, LTBP4, MESP2, APOC2, NPY2R, C19orf12, PTPRC, CASP4, MERTK, PF4, MVD, KCNJ10, AHCY, LTF, ITGAD, SPTBN2, SPSB4, GOLGA2, MFN1, BRCA2, XBP1, NAPB, EBF3, DLST, SLC10A2, VPS4A, IDE, FANCL, UGP2, HMGN3, THAP7, TNFSF13, CSPP1, BBS4, ARX, NCOR2, CA2, ZBTB20, CFI, TPCN1, NUMBL, RTP4, NUFIP1, MARK1, OASL, TSG101, TRIM37, GRK5, ETV6, TGFB3, STAT5B, RIOK3, NF1, CTBP1, ANTXR2, VEGFA, SLC35A2, LMAN2L, SMAD4, PIGY, HCK, SYT8, CDH1, MAP2K2, BAG4, DMPK, IER3IP1, MTSS1, PLA2G3, HOXA7, ZNF16, LINS1, PARG, SLC39A8, NEB, DYNC1H1, MAP2, BRSK1, DCP1A, RHOA, FOS, REST, TNFSF10, CACNG5, MECP2, KIF5A, DDX11, DMAP1, GBX2, SPAG11A, TREML1, EPB41L5, TREM2, TMTC3, ATP8B1, SGPL1, TRIM21, CHMP2A, CENPO, MAP2K1, GALNT17, ANKRA2, BAK1, PYCARD, P4HB, ITK, DOCK5, TAF7, LGALS3, NHERF1, PPARA, TNNT3, HYAL3, ARHGAP23, USP8, CXCL14, SDHD, BNIP3, GJB3, JAG2, POR, OSBP, ZNF451, HDAC8, PDE6G, OR5K2, IKBKG, HGF, ST3GAL4, GPC3, B4GALT5, PTDSS1, HSPA8, PPP1CC, NOL3, GPC4, TFEB, MEF2C, KIAA0586, RPS26, HLA-DRB1, STXBP1, RAD23A, SLC9A7, PSMA7, NDE1, IMP3, PRCP, USP28, CCR2, KLHL24, KIAA0319L, GLB1, RPL12, AP1G2, STAU2, IL6, GDF9, NDST2, RAC1, OR7C2, PLD1, EIF2AK4, SMYD3, MAN1B1, POLR2H, CDKL5, HINT2, METTL5, GSK3A, TERT, TCF7, KRT6A, PLK1, CRLF1, NPPC, KREMEN1, GTF2H5, UCN, WDFY3, PHYH, AGTR2, FSCN1, KPNA1, POLA1, PRY, PRKAA1, ODAD4, GRB2, OR5B2, PRDM1, NETO2, THBS1, COX7B, TAF5, GABRE, ARSA, ESR1, MRPL15, MMP8, KLRC4, BBS1, GNAQ, PANX1, PHACTR4, PSRC1, ATP11C, TBC1D10C, EFEMP2, HLA-DRB5, L1CAM, MTX1, DZIP1L, NODAL, F11R, ISG15, OAZ1, CCNA1, PSMD12, MED12, NHLH2, BIN1, FTO, SAA1, SLC39A13, LEF1, WDR75, APTX, COMT, SOD1, COX8A, ELN, CD48, POM121, PSMD11, LZTS2, NMNAT1, PPP1R12A, HRAS, DDX43, TPM3, DVL1, GABRD, MCOLN3, IFNA8, RB1, ITGB1, PRR7, RFC3, MRPL1, EBP, EIF4ENIF1, SMARCA4, VPS18, ARF6, BMP5, PTPRJ, SYTL4, ABL2, RDH8, HSF1, OXCT1, NFYC, PPARD, PEX10, ACP6, COL4A1, FLNB, GNAI3, BMP2, ENPP1, MTF1, TRIM32, MYH9, YARS2, PROK2, IMPDH1, PSMD9, TOMM40L, OTUD4, ZC3H12A, RBL2, SBDS, PRTN3, LIMK1, MAP1A, OFD1, ATP6V0A2, RRM2B, RPS6KB1, PGM2, H6PD, MAN2B1, RASA2, OR13G1, STAT1, TSPYL2, APCS, EXT2, RAB5A, TSPAN7, RANBP2, B3GAT3, RPL10, MDFI, HSP90AB1, GSK3B, LUC7L2, TBP, MME, PIK3CA, ACADS, CANX, RAB8A, FANCB, IL18, KCNB1, LTBP3, RPS15, FLII, MAS1, BCL6, MPI, MAP1LC3B, VIL1, MPL, YWHAE, SATB2, CLN3, ASPM, RPS13, TRIM44, PPM1H, POLG2, RIT1, F8, PICALM, MAPT, MAN1C1, RIF1, PEX11B, CCNB1, HCFC1, PPP3CA, ST3GAL3, TNNT2, KRT20, PRKCD, MKKS, C4BPB, THAP1, STK11, SERPINI1, SLC26A6, ANAPC1, HSPD1, SESN2, LYN, SLC35B4, POLG, ETFDH, CCNB2, PLGLB1, SAMHD1, UBE2L3, IL4, CLEC3B, PLSCR1, ANXA1, RPS27A, FMO5, SEC24D, RREB1, NEK2, GAN, HTR1A, ARG1, PPME1, FAS, TRIM8, DOCK8, P2RY8, PFKM, COG3, PEPD, MYLK, BRCA1, USP46, ZNF703, PNRC2, ADAM17, CYBB, FCHSD1, AURKAIP1, SEH1L, MCFD2, MAPK8IP2, MRPS22, PRMT1, GTF2I, SLC12A2, FOSL1, CDC73, PHLDA2, CACNA1B, RNASEH2A, EDA, CAV3, PDGFC, WIPF1, NPTN, SLC14A1, ERBB4, NF2, IDH3B, KLHL7, MAP4K4, PTPRN, COIL, MYOZ1, PEX1, CD28, PTGER4, TNFSF18, SNPH, GBGT1, LCP2, GFRA1, LAMA3, MFAP5, CACYBP, RPL11, SDHC, PPP2R5D, NTRK1, FGF9, PECAM1, DES, ARG2, BPY2B, TAF13, MAPK10, IGLL1, AQP1, EIF4E3, CRKL, DBNL, ZMPSTE24, MYO1D, PPP2R1A, PAX2, TRIP11, RPS21, PLA2G6, AMFR, TUBG2, EHD4, TNKS, IQCB1, BBS9, OPA1, CREB3L1, ACSS1, P2RY6, PEX19, GLRX5, DNAJA3, WNT2, CD247, PGK1, OR5AU1, SFRP1, CDC7, AKR1C3, CYFIP1, BUB1, PDCD1, PEX26, PLAG1, KPTN, NONO, BSCL2, GLA, CD8A, CRLF3, BCL11A, HTR2C, PYCR1, HIP1, ADAR, PARD6A, SEMA6B, BCORL1, PDZD11, NRCAM, ARHGAP4, SEMA5A, SLC2A1, PELP1, SMARCE1, TINF2, TGDS, SLC2A4, USF1, PIK3R2, ANKS1B, PERP, PMAIP1, STOX1, CDK5RAP2, SOX10, MAP3K7, UGDH, DDX47, AMACR, SLC35D1, DSEL, PRMT2, NLRP3, FGF3, CXCL10, SERPINE2, EVI5, GUCA1A, BUB1B, TMCO1, NR1H4, BUB3, ACE2, TLR5, COL1A1, RNF180, NCAPG2, MYC, TBC1D10A, NDUFAF1, CCT6A, SLC10A3, PSMB5, TWIST1, PIK3R1, IL1B, SEMA3B, CLEC1B, RAC3, MYH4, GABRA5, ZNF304, KCNJ8, TTN, TCP1, NFKBIZ, INS, MSH2, HCN1, L3MBTL3, NEUROG2, ATP2A2, FAT4, VAMP3, IL6ST, ERCC5, APOBEC3B, RAP1A, LCK, HK1, PLOD2, PRKCE, TBC1D23, PAFAH1B1, MYF5, SERPINB9, NDUFB11, PEX13, PLXNA2, GPRC5D, SLC25A24, NPC1, PTN, GALNT12, HOXB3, ALDH18A1, F13A1, CASP1, NCF4, TP53, IK, PRLR, MAB21L1, LRBA, EXOSC5, NR2F2, EHMT1, NEFL, RERE, CAV1, IRF6, AP3B1, S100A12, NOX4, DGAT2, TAF3, FANCA, DST, VIP, ERRFI1, PRKACA, ALG12, GPX1, TRAF6, MUSK, OR11L1, G6PC2, ABCC9, MTHFR, F2RL3, MAPK1, ZDHHC8, SOS1, PSEN1, ACTB, EHD3, MSH6, TGFBR1, PRKDC, SLC30A10, RBX1, FGFR3, GJB1, JAK2, NDUFA11, ZNF41, PRKD2, UBE3A, RANGAP1, SLCO2A1, GP5, RPS6KA3, PPP1CB, CLDN16, IFT172, DDX21, RPL18, MRPS34, ZNF408, ELOVL1, DHDH, KIF22, HFM1, SNX5, RNF125, HOXD3, SLC4A2, IL12RB1, RUNX2, HHEX, NBEAL2, XKR6, TBPL1, PIF1, IDUA, SLC7A6, RNF113A, TSC1, DALRD3, AEBP1, RAB40C, CUL7, HPN, CDKN1C, RNF25, PSMC6, TRAPPC2, SLC26A2, SERPINF1, NFE2L2, SCARB2, WAC, TP53INP1, POLR1C, TNNI3, PPP3CB, HYLS1, CDC42, SRMS, PIGQ, EMD, DNAJC3, KCNQ1, WDR45, COL6A1, MTDH, CNOT12, SNRPE, AACS, RAPSN, ACTG1, FREM2, TPR, MBD3, FADD, MRPL11, ERCC2, LSG1, HDAC4, OTOF, ARHGEF18, NUP155, FURIN, AMPD3, NUDT19, NLK, SETD1A, GPRASP3, GPR132, PRKAR1A, FOXRED1, HCLS1, ANXA6, THRA, HSD17B12, PLCL1, MCM4, KY, LPIN1, SLC22A17, MRPS28, BRIP1, CLCN7, PLA2G4C, MKNK2, PAWR, SERPINB11, MMP28, BMP6, PAK3, WDR35, CCL20, RRAS
